Gene lists read by software from the paper's tables and supplementary files (Rummagene). Names were converted to human gene symbols, whatever the organism studied; row order is not kept.

Genes (16): ADM AMPD3 CD44 DDB1 FADS1 FEZ1 HMBS HSD17B12 NDUFS8 NRGN PPME1 PSMD13 RBM14 STIP1 TMEM258 TPP1
Column: 1753-6561-1-S1-S111.nxml--Unnamed_0
Caption: explained by relatively few genotypes that have a role in regulating their expression. Table **1**  Top-ranking associationsPhenotypeaHSD17B12C11orf10AMPD3FEZ1ADMSTIP1DDB1FADS1TPP1RBM14HMBSPPME1CD44NRGNNDUFS8PSMD13

Paper: PMC2367475
